Paper: PMC9842762 (part 2 of 2)
Source: Rummagene, which extracts columns of genes from supplementary tables. Genes are given as human symbols even where the study used another organism, and not in the table's order.

Column: 43856_2023_238_MOESM4_ESM.xlsx-Fig_4F-Gene_names
Caption: this study have been deposited in ProteomeXchange Consortium16 via the PRIDE17 partner with the PXD0**2**  Supplementary Data 2
Genes (136): A1BG, A2M, ACE, ACTB, AFM, AGT, AKR1B10, AMBP, AMY2A, ANPEP, APCS, APOA1, APOB, APOC3, APOD, APOE, APOH, ATRN, AZGP1, BTD, C1R, C1S, C3, C4BPA, C6, C9, CADM1, CD14, CD300A, CD44, CD59, CDH1, CDH11, CFB, CFH, CLCA1, COL1A2, COL6A1, CSF1, CTBS, CTSB, CTSD, CUBN, DMBT1, DPT, EFEMP1, EGF, ENDOD1, F12, F9, FABP6, FBLN5, FBN1, FCGBP, FGA, FGB, FGG, FN1, FOLR1, GAA, GC, GLRX, GM2A, GPX3, GRN, GSTP1, HBB, HP, HPX, HRG, HSPG2, ICOSLG, IGFBP7, ITIH1, ITIH2, ITLN1, KNG1, LAIR1, LCN2, LGALS3BP, LGALS4, LMAN2, LRG1, LRP2, LTF, LYZ, MPO, MUC2, MXRA8, NAGLU, NECTIN2, NGFR, OLFM4, ORM1, PAPPA2, PGK1, PGLYRP1, PIGR, PKM, PLG, PLS1, PSAP, PSCA, PTGDS, QPCT, RBP4, REG1A, REG4, RNASE1, RNASE2, RYR2, S100A6, S100A9, SCGB1A1, SECTM1, SERPINA1, SERPINA3, SERPINA4, SERPINA7, SERPINC1, SERPIND1, SLURP1, SPINK1, SPP1, TF, TFF2, TMSB4X, TPI1, TSPAN1, TTR, UMOD, VASN, VCAM1, VMO1, VTN, WFDC2

Column: 43856_2023_238_MOESM4_ESM.xlsx-SM_Fig_3B_Times_1-2-Gene_names; 43856_2023_238_MOESM4_ESM.xlsx-SM_Fig_3B_Times_1-3-Gene_names; 43856_2023_238_MOESM4_ESM.xlsx-SM_Fig_3B_Times_2-3-Gene_names
Caption: this study have been deposited in ProteomeXchange Consortium16 via the PRIDE17 partner with the PXD0**2**  Supplementary Data 2
Genes (301): A1BG, A2M, ACP2, ACP3, ACTB, ACTG1, ACVR1B, AFM, AGRN, AGT, AHSG, ALDOA, AMBP, AMY2A, AMY2B, ANGPTL2, ANPEP, ANTXR1, APOA1, APOA2, APOA4, APOB, APOC1, APOC3, APOD, APOE, APOH, ARSA, ASAH1, ATRN, AXL, AZGP1, B2M, BCAM, BROX, BTD, C1QC, C1R, C1RL, C1S, C3, C4A, C4B, C4BPA, C6, C7, C8A, C9, CA1, CADM1, CADM4, CALR, CCN5, CD14, CD248, CD27, CD300A, CD300E, CD300LG, CD44, CD55, CD59, CD5L, CD7, CD84, CDH1, CDH11, CDH13, CDH2, CDH6, CDHR2, CEL, CETP, CFB, CFH, CFHR1, CFI, CLEC14A, CLEC3B, CLEC7A, CLU, CNTFR, CNTN1, COCH, COL12A1, COL15A1, COL18A1, COL6A1, COL6A3, CP, CPE, CPM, CPN2, CPQ, CRISP3, CSF1, CST3, CST6, CTBS, CTSA, CTSB, CTSC, CTSD, CTSL, CTSZ, CUBN, CUTA, DDAH2, DNASE1, DPT, DSC2, EFEMP1, EFNB1, EGF, EIF6, ENDOD1, ENO1, ENPEP, EPHB4, ESAM, F11R, F12, F2, FBLN1, FBLN2, FBN1, FCGBP, FCN2, FGA, FGB, FGG, FN1, FOLR1, GAA, GC, GDF15, GGH, GGT6, GLB1, GM2A, GNS, GOLM1, GP6, GPRC5C, GPX3, GRN, GSTP1, GUCA2A, H4C1, HAVCR2, HBA1, HBB, HBD, HEG1, HEXA, HMCN1, HP, HPX, HRG, HSPG2, ICOSLG, IFI30, IGFBP3, IGFBP7, IGL, IL18BP, INAFM2, ISLR, ITIH1, ITIH2, ITIH4, KLK1, KLK3, KNG1, LAIR1, LAMP2, LCAT, LCN2, LDHB, LGALS3BP, LMAN2, LRG1, LRP2, LTBP2, LTF, LUM, LYVE1, LYZ, MAN1A1, MASP2, MBP, MCAM, MGAM, MIEN1, MME, MMRN2, MSLN, MSMB, MUC1, MUC5B, MXRA8, NAGLU, NAPSA, NECTIN2, NEGR1, NGFR, NID1, NPC2, NUTF2, OLFM4, OPCML, ORM1, ORM2, OSCAR, PAPPA2, PCDH1, PCOLCE, PEBP1, PGLS, PGLYRP1, PGLYRP2, PHPT1, PI16, PIGR, PIK3IP1, PIP, PLAU, PLG, PLP1, PON1, PRH1, PRNP, PROCR, PROS1, PROZ, PRSS8, PSAP, PSCA, PTGDS, PTPRG, PVR, QPCT, QSOX1, RBP4, REG1A, RETN, RNASE1, RNASE2, RNASET2, ROBO4, S100A6, S100A9, SCGB1A1, SDC1, SDCBP, SECTM1, SEMG1, SERPINA1, SERPINA3, SERPINA5, SERPINA6, SERPINA7, SERPINC1, SERPIND1, SERPINF1, SERPINF2, SERPING1, SH3BGRL3, SHISA5, SIAE, SLC28A1, SLURP1, SPARCL1, SPINK1, SPP1, SULF2, SUSD2, TF, TFF1, TFF2, TFF3, TIMP1, TNC, TNFRSF14, TNXB, TPI1, TPP1, TSPAN1, TTR, TWSG1, UMOD, VASN, VCAM1, VMO1, VNN1, VTN, WFDC2, WHAMM, YIPF3, YWHAZ, ZG16B

Column: 43856_2023_238_MOESM4_ESM.xlsx-SM_Fig_3F-Gene_names
Caption: this study have been deposited in ProteomeXchange Consortium16 via the PRIDE17 partner with the PXD0**2**  Supplementary Data 2
Genes (260): A1BG, A2M, ACP3, ACTB, ACTG1, ACVR1B, AFM, AGRN, AGT, AHSG, ALDOA, AMBP, AMY2A, ANGPTL2, ANPEP, ANTXR1, APOA1, APOA2, APOA4, APOB, APOC1, APOD, APOE, APOH, ARSA, ATRN, AXL, AZGP1, B2M, BTD, C1QC, C1R, C1RL, C1S, C3, C4A, C4B, C4BPA, C6, C7, C8A, C9, CA1, CADM1, CADM4, CCN5, CD14, CD248, CD300A, CD300E, CD300LG, CD44, CD55, CD59, CD5L, CD7, CD84, CDH1, CDH11, CDH13, CDH6, CDHR2, CEL, CETP, CFB, CFH, CFI, CLEC14A, CLEC3B, CLEC7A, CLU, CNTFR, COCH, COL12A1, COL15A1, COL18A1, COL6A1, COL6A3, CP, CPN2, CPQ, CRISP3, CSF1, CST3, CST6, CTBS, CTSA, CTSB, CTSC, CTSD, CTSZ, CUBN, CUTA, DNASE1, DPT, DSC2, EFEMP1, EGF, EIF6, ENDOD1, ENO1, ENPEP, EPHB4, ESAM, F12, F2, FBLN1, FBLN2, FBN1, FCGBP, FCN2, FGA, FGB, FGG, FN1, GAA, GC, GDF15, GGH, GLB1, GM2A, GNS, GOLM1, GP6, GPRC5C, GPX3, GRN, GSTP1, GUCA2A, H4C1, HAVCR2, HBA1, HBB, HBD, HEG1, HMCN1, HP, HPX, HRG, HSPG2, IFI30, IGFBP3, IGFBP7, IGL, IL18BP, INAFM2, ITIH1, ITIH2, ITIH4, KLK1, KLK3, KNG1, LAIR1, LAMP2, LCN2, LGALS3BP, LMAN2, LRG1, LRP2, LTBP2, LTF, LYVE1, LYZ, MAN1A1, MASP2, MBP, MGAM, MSLN, MSMB, MUC1, MUC5B, MXRA8, NAGLU, NECTIN2, NEGR1, NGFR, NID1, NPC2, NUTF2, OLFM4, OPCML, ORM1, ORM2, PAPPA2, PCOLCE, PEBP1, PGLS, PGLYRP1, PGLYRP2, PHPT1, PI16, PIGR, PIK3IP1, PIP, PLAU, PLG, PLP1, PON1, PRH1, PRNP, PROCR, PROS1, PROZ, PRSS8, PSAP, PSCA, PTGDS, PTPRG, PVR, QPCT, QSOX1, RBP4, REG1A, RETN, RNASE1, RNASE2, RNASET2, ROBO4, S100A6, S100A9, SCGB1A1, SDC1, SDCBP, SEMG1, SERPINA1, SERPINA3, SERPINA5, SERPINA6, SERPINA7, SERPINC1, SERPINF1, SERPINF2, SERPING1, SH3BGRL3, SHISA5, SLC28A1, SLURP1, SPARCL1, SPP1, SUSD2, TF, TFF1, TFF2, TFF3, TNC, TNXB, TPI1, TPP1, TSPAN1, TTR, TWSG1, UMOD, VASN, VCAM1, VMO1, VTN, WFDC2, WHAMM, YWHAZ, ZG16B

Column: 43856_2023_238_MOESM4_ESM.xlsx-SM_Fig_4B_Times_1-2-Gene_names; 43856_2023_238_MOESM4_ESM.xlsx-SM_Fig_4B_Times_1-3-Gene_names; 43856_2023_238_MOESM4_ESM.xlsx-SM_Fig_4B_Times_2-3-Gene_names
Caption: this study have been deposited in ProteomeXchange Consortium16 via the PRIDE17 partner with the PXD0**2**  Supplementary Data 2
Genes (340): A1BG, A2M, ACP2, ACP3, ACTB, ACTG1, ACTN4, ACVR1B, ADIRF, AFM, AGRN, AGT, AHSG, ALDOA, ALDOB, AMBP, AMY2A, AMY2B, ANGPTL2, ANPEP, ANXA1, APOA1, APOA2, APOA4, APOB, APOC1, APOD, APOE, APOH, ARSA, ASAH1, ASGR2, ASS1, ATRN, AXL, AZGP1, B2M, B4GALT1, BCAM, BTD, C1QC, C1R, C1RL, C1S, C3, C4A, C4B, C4BPA, C5, C6, C7, C8A, C9, CA1, CADM1, CADM4, CAND1, CAP1, CAT, CCN5, CD14, CD248, CD300A, CD300E, CD300LG, CD44, CD55, CD59, CD7, CD84, CDH1, CDH11, CDH13, CDH2, CDHR2, CEL, CETP, CFB, CFD, CFH, CFHR1, CFI, CHMP5, CILP, CLEC14A, CLEC3B, CLU, CNTFR, COL12A1, COL15A1, COL18A1, COL6A1, COL6A3, COMP, CP, CPE, CPM, CPN2, CPQ, CPVL, CRISP3, CSF1, CST3, CST4, CST6, CSTB, CTBS, CTSA, CTSB, CTSC, CTSD, CTSH, CUBN, CUTA, DNASE1, DPEP1, DPP7, DPT, DSC2, EFEMP1, EFEMP2, EGF, EIF6, ENDOD1, ENO1, ENPEP, EPHA7, EPHB4, ESAM, EZR, F11R, F2, FABP4, FABP5, FBLN1, FBLN2, FBLN5, FBN1, FCGBP, FCN2, FGA, FGB, FGG, FLNA, FLNB, FN1, FOLR1, GAA, GAPDH, GC, GDF15, GGH, GLA, GLB1, GM2A, GNB2, GNS, GOLM1, GP6, GPRC5B, GPRC5C, GPX3, GRN, GSTP1, H4C1, HAVCR2, HBB, HBD, HEG1, HEXA, HEXB, HMCN1, HP, HPX, HRG, HSPA5, HSPA8, HSPB1, HSPG2, ICOSLG, IDH1, IFI30, IGFBP2, IGFBP7, IGFLR1, INAFM2, ITIH1, ITIH2, ITIH4, JAM3, KLK1, KLK3, KNG1, LAIR1, LAMP2, LCAT, LCN2, LCP1, LDHA, LDHB, LGALS3BP, LMAN2, LMNA, LRG1, LRP2, LTBP2, LTF, LUM, LYPD3, LYVE1, LYZ, MAN1A1, MARCKS, MASP2, MBP, MCAM, MELTF, MGAM, MIEN1, MME, MMP8, MMP9, MMRN2, MPO, MSMB, MUC1, MUC5AC, MXRA8, NAGLU, NAPSA, NECTIN2, NEGR1, NF1, NGFR, NID1, NPC2, NTM, NUTF2, OLFM4, OPCML, ORM1, ORM2, OSCAR, P4HB, PAPPA2, PARK7, PCDH1, PCDH12, PCOLCE, PEBP1, PFN1, PGD, PGK1, PGLS, PGLYRP1, PGLYRP2, PI16, PIGR, PIK3IP1, PIP, PKM, PLAU, PLG, PON1, PPIA, PRCP, PRDX1, PRDX2, PRG2, PROCR, PROZ, PRSS8, PSAP, PSCA, PTGDS, PTPRG, QPCT, QSOX1, RBP4, REG1A, RETN, RNASE1, RNASE2, RNASET2, ROBO4, S100A11, S100A6, S100A9, S100P, SCGB1A1, SDC1, SDCBP, SECTM1, SERPINA1, SERPINA3, SERPINA5, SERPINA6, SERPINA7, SERPINC1, SERPIND1, SERPINF1, SERPINF2, SERPING1, SH3BGRL3, SHISA5, SIAE, SIRPA, SIRPB1, SLURP1, SPINK1, SPP1, SULF2, SUSD2, TAGLN2, TF, TFF1, TFF2, THBD, TNC, TNFRSF14, TNXB, TPI1, TPP1, TSPAN1, TTR, TWSG1, TXN, UMOD, UPK1A, UPK2, VASN, VCAM1, VDAC1, VMO1, VTN, WFDC2, YIPF3, YWHAE, YWHAZ, ZG16B

Column: 43856_2023_238_MOESM4_ESM.xlsx-SM_Fig_4F-Gene_names
Caption: this study have been deposited in ProteomeXchange Consortium16 via the PRIDE17 partner with the PXD0**2**  Supplementary Data 2
Genes (302): A1BG, A2M, ACP2, ACP3, ACTB, ACTG1, ACVR1B, ADIRF, AFM, AGRN, AGT, AHSG, ALDOA, ALDOB, AMBP, AMY2A, AMY2B, ANGPTL2, ANPEP, ANXA1, APOA2, APOA4, APOB, APOC1, APOD, APOE, APOH, ASGR2, ASS1, ATRN, AXL, AZGP1, B2M, B4GALT1, BCAM, C1QC, C1RL, C1S, C3, C4A, C4B, C4BPA, C5, C6, C7, C8A, C9, CA1, CADM1, CADM4, CAP1, CAT, CCN5, CD14, CD248, CD300E, CD300LG, CD44, CD55, CD59, CD7, CD84, CDH1, CDH13, CDH2, CEL, CETP, CFB, CFD, CFH, CFHR1, CFI, CHMP5, CILP, CLEC14A, CLEC3B, CLU, CNTFR, COL12A1, COL15A1, COL18A1, COL6A1, COMP, CP, CPE, CPM, CPN2, CPQ, CPVL, CRISP3, CSF1, CST3, CST4, CST6, CSTB, CTBS, CTSA, CTSB, CTSC, CTSD, CTSH, CUBN, CUTA, DNASE1, DPEP1, DPP7, DPT, DSC2, EFEMP1, EFEMP2, EGF, EIF6, ENDOD1, ENO1, ENPEP, ESAM, EZR, F11R, F2, FABP4, FABP5, FBLN1, FBN1, FCGBP, FCN2, FGA, FGB, FGG, FLNB, FN1, FOLR1, GAA, GAPDH, GC, GDF15, GGH, GLB1, GM2A, GNS, GOLM1, GP6, GPRC5B, GPRC5C, GPX3, GRN, GSTP1, H4C1, HAVCR2, HBD, HEG1, HEXA, HMCN1, HP, HPX, HRG, HSPA5, HSPB1, HSPG2, ICOSLG, IDH1, IFI30, IGFBP2, IGFBP7, IGFLR1, ITIH1, ITIH2, ITIH4, KLK1, KLK3, KNG1, LAMP2, LCAT, LCN2, LCP1, LDHA, LDHB, LGALS3BP, LMAN2, LMNA, LRG1, LRP2, LTBP2, LTF, LUM, LYPD3, LYVE1, LYZ, MAN1A1, MARCKS, MASP2, MBP, MCAM, MELTF, MGAM, MME, MMP8, MMP9, MMRN2, MUC1, MUC5AC, MXRA8, NAGLU, NAPSA, NECTIN2, NEGR1, NF1, NGFR, NID1, NPC2, NTM, NUTF2, OLFM4, OPCML, ORM1, ORM2, OSCAR, P4HB, PARK7, PCDH1, PEBP1, PFN1, PGD, PGK1, PGLS, PGLYRP1, PGLYRP2, PI16, PIGR, PIK3IP1, PIP, PKM, PLAU, PLG, PON1, PRCP, PRDX1, PRDX2, PRG2, PROCR, PROZ, PRSS8, PSAP, PSCA, PTGDS, QPCT, QSOX1, RBP4, REG1A, RETN, RNASE1, RNASET2, ROBO4, S100A11, S100A9, S100P, SCGB1A1, SDC1, SDCBP, SECTM1, SERPINA1, SERPINA3, SERPINA5, SERPINA6, SERPINA7, SERPINC1, SERPIND1, SERPINF1, SERPINF2, SERPING1, SHISA5, SIAE, SIRPA, SIRPB1, SLURP1, SPINK1, SPP1, SUSD2, TAGLN2, TF, TFF1, TFF2, THBD, TNC, TNFRSF14, TNXB, TPI1, TPP1, TTR, TWSG1, TXN, UMOD, UPK1A, UPK2, VASN, VCAM1, VMO1, VTN, WFDC2, YIPF3, YWHAE, YWHAZ, ZG16B

Column: 43856_2023_238_MOESM4_ESM.xlsx-SM_Fig_5B_Times_1-2-Gene_names; 43856_2023_238_MOESM4_ESM.xlsx-SM_Fig_5B_Times_1-3-Gene_names; 43856_2023_238_MOESM4_ESM.xlsx-SM_Fig_5B_Times_2-3-Gene_names
Caption: this study have been deposited in ProteomeXchange Consortium16 via the PRIDE17 partner with the PXD0**2**  Supplementary Data 2
Genes (240): A1BG, A2M, ACP3, ACTB, ACTG1, ACVR1B, AFM, AGRN, AGT, AHSG, ALDOA, AMBP, ANPEP, ANXA1, APOA1, APOA2, APOA4, APOB, APOD, APOE, APOH, ASAH1, AXL, AZGP1, AZU1, B2M, BTD, C1S, C3, C4A, C4BPA, C7, C8B, C9, CA1, CADM4, CAMP, CCN5, CD14, CD177, CD248, CD27, CD300A, CD300LG, CD44, CD55, CD59, CD5L, CDH1, CDH11, CDH13, CFB, CFD, CFH, CFI, CFL1, CLEC3B, CLU, COL6A1, COL6A3, COMP, CP, CPE, CPN2, CRISP3, CSF1, CST3, CST6, CTBS, CTSA, CTSB, CTSC, CTSD, CTSZ, CTTN, CUBN, DEFB1, DNASE1, DPP7, DPT, DSC2, ECM1, EFEMP1, EGF, ENDOD1, ENO1, ENPEP, ESAM, F2, FABP5, FBLN1, FBLN2, FBN1, FGA, FGB, FGG, FN1, FOLR1, GAA, GAPDH, GC, GDF15, GGH, GLB1, GM2A, GNS, GP6, GRN, GSTP1, H4C1, HAVCR2, HBB, HEXA, HEXB, HMCN1, HP, HPX, HRG, HSPG2, IGFBP2, IGFBP3, IGFBP7, IGSF8, ITIH1, ITIH2, ITIH4, KLK3, KLKB1, KNG1, LAIR1, LCAT, LCN2, LCP1, LGALS3BP, LMAN2, LRG1, LRP2, LTBP1, LTBP2, LTF, LUM, LY6D, LYVE1, LYZ, MASP2, MBP, MGAM, MMP9, MPO, MUC5B, MUC6, NAGLU, NAPSA, NEGR1, NGFR, NID1, NPC2, NUTF2, OLFM4, ORM1, ORM2, OSCAR, PAPPA2, PCOLCE, PEBP1, PFN1, PGLS, PGLYRP1, PGLYRP2, PI16, PIGR, PIK3IP1, PIP, PKM, PLAU, PLG, PLP1, PPIA, PROCR, PROZ, PRSS8, PSAP, PSCA, PTGDS, PTMA, PTPRG, QPCT, QSOX1, RBP4, REG1A, RNASE1, RNASE2, RNASET2, ROBO4, S100A11, S100A8, S100A9, S100P, SCGB1A1, SECTM1, SEMG1, SEMG2, SERPINA1, SERPINA3, SERPINA5, SERPINA6, SERPINA7, SERPINC1, SERPINF1, SERPING1, SFN, SH3BGRL3, SHISA5, SIAE, SLPI, SLURP1, SOD3, SPINK1, SPP1, SPRR3, SULF2, TF, TFF1, TFF2, THY1, TNC, TNFRSF14, TNXB, TPI1, TPP1, TTR, TWSG1, UMOD, VASN, VCAM1, VMO1, VTN, WFDC2, YIPF3, YWHAZ

Column: 43856_2023_238_MOESM4_ESM.xlsx-SM_Fig_5F-Gene_names
Caption: this study have been deposited in ProteomeXchange Consortium16 via the PRIDE17 partner with the PXD0**2**  Supplementary Data 2
Genes (181): A1BG, A2M, ACP3, ACTB, ACVR1B, AFM, AGT, AHSG, ANPEP, ANXA1, APOA1, APOA4, APOB, APOD, APOH, ASAH1, AXL, AZU1, B2M, C3, C4BPA, C7, C8B, CA1, CADM4, CAMP, CCN5, CD14, CD177, CD248, CD27, CD300LG, CD44, CD55, CD59, CDH1, CFB, CFH, CFI, CFL1, CLEC3B, CLU, CP, CPN2, CSF1, CST3, CTBS, CTSA, CTSB, CTSC, CTSD, CTSZ, DEFB1, DNASE1, DPP7, DPT, DSC2, EFEMP1, EGF, ENDOD1, ENO1, ENPEP, ESAM, F2, FABP5, FBLN1, FBN1, FGA, FGB, FGG, FN1, FOLR1, GAA, GAPDH, GC, GDF15, GGH, GM2A, GNS, GP6, GRN, GSTP1, HBB, HEXA, HMCN1, HP, HPX, HRG, HSPG2, IGFBP7, ITIH1, ITIH2, ITIH4, KLK3, KLKB1, KNG1, LAIR1, LCN2, LCP1, LGALS3BP, LMAN2, LRG1, LRP2, LTF, LY6D, LYVE1, LYZ, MASP2, MBP, MGAM, MMP9, MPO, MUC5B, MUC6, NAGLU, NAPSA, NEGR1, NGFR, NID1, NPC2, NUTF2, OLFM4, ORM2, OSCAR, PAPPA2, PCOLCE, PFN1, PGLS, PGLYRP1, PGLYRP2, PIGR, PIK3IP1, PIP, PKM, PLG, PLP1, PROCR, PRSS8, PSAP, PTGDS, QSOX1, RBP4, RNASE1, RNASE2, RNASET2, ROBO4, S100A11, S100A9, SCGB1A1, SECTM1, SEMG1, SEMG2, SERPINA1, SERPINA3, SERPINA5, SERPINA6, SERPINC1, SERPINF1, SERPING1, SFN, SHISA5, SLPI, SLURP1, SOD3, SPINK1, SPP1, SULF2, TF, TFF1, TFF2, THY1, TNFRSF14, TNXB, TPI1, TPP1, TWSG1, UMOD, VCAM1, VMO1, VTN, YWHAZ
